Source: Rummagene, which extracts columns of genes from supplementary tables. Genes are given as human symbols even where the study used another organism, and not in the table's order.

Genes (19): CRYBB1, CRYBB3, CRYBB2, CRYAB, CRYGC, CRYGA, CRYGD, CRYBA1, EEF1A1, VIM, GLRX3, BFSP1, HSPB1, TUBB, MDH1, CRYGB, CRYBA4, YWHAE, BFSP2
Column: dddt-12-1399.nxml--Symbol
Caption: the IPA software for pathway and network analysis, 22 differentially expressed proteins were mapped (**Table 2**)  The identified homologous of 22 query proteins with blastp against the rat protein databaseVIMYWHAETUBBBFSP2BFSP1HSPB1GLRX3SARSEEF1A1MDH1CRYAA/LOC102724652CRYABCRYBA4CRYBA1CRYBB1CRYBB2CRYBB3CRYGACRYGBCRYGCCryge/CrygfCRYGD

Paper: PMC5973426
